Source: Rummagene, which extracts columns of genes from supplementary tables. Genes are given as human symbols even where the study used another organism, and not in the table's order.

Genes (5): CIAO1, DPYD, ERCC2, MMS19, WNT2
Column: NIHMS2049943-supplement-1.pdf-11-Protein

Paper: PMC11788579
